Paper: PMC5055197
Source: Rummagene, which extracts columns of genes from supplementary tables. Genes are given as human symbols even where the study used another organism, and not in the table's order.

Column: or-36-05-2455.nxml--Gene
Caption: were found: 28 fusions were described as readthrough short-distance fusions and 5 as pseudogenes (**Table III**)  Fusion transcripts detected using FusionCatcherTMEM177JAM2KISS1U91319.1PLEKHO1TBCKP4HA2NUMBLAHRRPPM1NATP5IDPY19L2P2DPY19L2PAIP2LINC00894C3ORF14AC012354.6GNG5CLUNNMTATP6V1C1STON1SUZ12PSUZ12TREML1MND1CIB4NCOA2NOP2MCF2LLINC01146FAM13A-AS1AP000347.4PSMB10TNNT3NPC2ADRM1MAP6D1RSBN1
Genes (9): NCOA2, MCF2L, AHRR, ETV4, TBCK, EGFL7, CYP1B1, P4HA2, CLU

Column: or-36-05-2455.nxml--5_-Partner_gene
Genes (32): PARL, ZBTB16, LTBP2, LSP1, HERC3, PTPN22, GOLT1A, TRIM2, LCAT, CFAP221, AHRR, SLC49A3, TREM2, SHISA9, P4HA2, MATR3, OSBPL2, TBCK, PTPRG, EGFL7, FOSB, SUZ12, CTBS, GPR65, SIX3, DPY19L2, PPP1R21, ETV4, VPS45, CHD4, COQ8B, CYP1B1

Column: or-36-05-2455.nxml--3_-Partner_gene
Genes (30): PSMB10, TMEM177, MCF2L, PPM1N, TBCK, PAIP2, ATP6V1C1, STON1, TNNT3, KISS1, CLU, CIB4, AHRR, NNMT, DPY19L2, MND1, PLEKHO1, RSBN1, ATP5ME, NUMBL, SUZ12, NCOA2, P4HA2, MAP6D1, NPC2, NOP2, TREML1, JAM2, GNG5, ADRM1
